Paper: PMC12221726
Gene lists read by software from the paper's tables and supplementary files (Rummagene). Names were converted to human gene symbols, whatever the organism studied; row order is not kept.

Column: mmc2.xls-Sheet1-Supplementary_Table_S4_DEPs_identified_by_TMT-based_proteomic_study
Genes (2495): PKD2, RRBP1, SPARC, CA2, NDUFS4, RECQL, PELP1, LAMC1, TRMT1L, USP9X, THOC5, KDM3A, COL26A1, HACL2, SDHB, ZFAND1, FGL2, TRIM56, RBCK1, FNDC1, IGFBP7, COL2A1, RAB22A, TAX1BP3, PLIN3, PXDN, SLC39A14, VPS16, ZNF326, MAN2A1, GLO1, RTN1, INTS1, GMPPB, ARFIP2, RETSAT, GOLGB1, LTBP3, RMND5A, PRDX1, DDX6, SYF2, TMEM65, SRGAP2, NT5DC1, CTNNBL1, GPX3, FXR2, EIF6, CYBB, MESD, LRRC47, MFAP1, SNRPA1, NANP, NDUFS6, TALDO1, TRIP10, ILF3, PSMA3, DPP9, TRIP13, NCK1, PRPF19, NUDT3, JAM2, PDPK1, MAOB, NENF, CPN2, RPS10, FKBP7, PDE1B, GTF3C4, TFAP2E, IKBIP, NDUFA11, MRC2, UBFD1, WDR5, SCLY, CISD2, CCNL1, MIPEP, SOWAHC, PTPRC, ACSF2, ITGA2B, CNN3, PRKCD, NID1, TIMP1, UBXN7, CAVIN2, ANKRD17, TIMM10, RPS13, COL6A6, BCCIP, EIF4EBP1, NEGR1, EEF1D, DBT, FERMT2, TBC1D13, MAPK4, ARIH1, PRG4, EPB42, LMNB2, HERC2, RPL4, TWF2, CLDN6, CCT8, PLEKHM2, A2M, IGF2BP1, CPPED1, RARS1, RPRD1B, PRDX6, POTEJ, GPR150, MCMBP, TFCP2L1, RPRD1A, BDH2, POLR2A, MAD1L1, TSKU, BAG3, C8A, TFG, SEMA3C, ABCF3, NOP58, AKTIP, PAPSS1, THBS2, NUDC, PPIP5K2, PALLD, PPIA, PDPR, STOML2, TMSB4X, SRC, OCIAD1, DUSP12, TMPPE, MCTS2, S100A13, HMGB2, MDN1, ALDH18A1, ATG3, SPG21, SULT1A4, ZC2HC1A, MTX1, TP53I3, ITGA6, CSTF2T, NUP214, CDC50B, SYK, HYPK, CD180, IGFBP2, GAPVD1, RNF170, STX18, POLDIP2, CYB5R1, GAA, RALGPS2, PFDN5, CNDP1, FUCA2, SRP19, PLTP, FBLIM1, HP1BP3, UBE2D1, PTGS1, CORO2B, H6PD, HNRNPH3, MMAA, CARMIL1, APLP2, PURB, WNT11, TNFAIP2, QKI, VBP1, RAD23B, NPTN, HDHD2, VPS33A, HBD, DDB1, DCTPP1, TIMCC, SNRPA, ADK, ARL3, COL9A2, COA6, NPM3, MRTO4, ARFGEF2, PRTFDC1, ALOX5, ENTPD1, SPON1, THBS4, LRRC40, NIPSNAP3A, NXF1, CASKIN2, UBR4, ENO2, TENM4, BRD7, AHSA1, LAS1L, BST2, MPG, DHX37, PTPN11, NAE1, FHL2, MB21D2, PCBP1, SF3B3, SAAL1, PGM2, NDUFS2, PGD, EIF3K, MST1, ARID4B, NHERF1, FRG1, NDUFC2, HNRNPA0, GOT1, ENOPH1, TUBGCP3, NAA10, STAU1, NUP205, LZIC, DNAJB2, FDXR, IDH1, UBLCP1, RPL38, THEM6, BMP3, OXSM, LBH, LSM6, OSBPL3, EXOC2, FLII, ATP2C1, RAB14, PSMC4, TRIAP1, ME2, LMNB1, TRIP11, LEMD2, PNN, ARL1, PHKB, AHCY, CMC4, RAB1B, YAP1, PRXL2A, PTPN23, FABP5, P4HA1, GSTM3, PRPF38A, CYBA, RDH14, QSOX2, IGBP1, PHIP, ATP5IF1, NSFL1C, DNM2, UGDH, PITPNM1, NUP98, TRIM26, AK4, UQCR10, SQSTM1, PRKG1, TAF10, MYOF, WDR91, PLS1, MCTS1, PDZD11, APOF, TATDN1, IARS1, ABRAXAS2, SLU7, DPT, RETREG3, NR2C2AP, TIMM13, ISLR2, SRP9, CRYZ, PPIL4, TOMM22, PRKCI, GLA, PSMB1, RTN4, OGDH, TARBP1, DDX39B, RPS7, SHTN1, FABP3, GAL3ST3, ATP8B1, F13A1, SFXN3, TXLNA, PTK2, RAB5B, QRSL1, PITHD1, FUCA1, HNRNPU, CYP27A1, DNTTIP2, SPTBN2, MLLT1, PNKP, CD46, GORASP2, IGLL1, NCOR1, RPLP0, STK4, NUP85, CCDC6, SSRP1, SH3GLB1, NUP210, XPNPEP3, PFN2, BAZ1B, ACAA2, COLEC11, BTF3, C1S, LMAN2L, COX7A2L, AARS2, RANBP2, TCAF1, MYH11, INPP5D, PPA2, HINT3, RABGAP1, VKORC1L1, RWDD1, PDS5A, PTGDS, STT3B, NRM, MYDGF, GEMIN2, NOMO2, CRIP1, MRPL46, CRKL, LARP4, CDH6, PCNP, CDH2, XPNPEP1, NECTIN2, LRCH4, QTRT1, CYBRD1, CAPRIN1, LAMTOR1, MRGBP, WDR33, PLEKHO2, CUL2, PTTG1IP, CUEDC2, APPL1, DDX18, BRI3BP, ZRANB2, ALDOC, IRF2BP1, RAP1B, SBNO1, RPS29, LEMD3, MIA3, URB1, NUCLEOLIN, KRT19, FKBP3, HSPBP1, RBMX, NUBP1, IQGAP2, MRPL49, PDZD8, DDX24, DCLK1, POLE3, ANK1, C1QTNF5, PTGES3, TWF1, RPL26L1, BAG1, APOA4, IRF2BP2, C8G, KRT80, SRRT, TTC1, ATP5F1A, MDK, NUP107, PDLIM4, IPO13, SCPEP1, TOR1AIP1, DDX3X, SEC13, EBNA1BP2, RPL35, GPI, TCP1, KIF3A, MOB1B, F9, WASHC1, KRT9, MEX3A, SAFB, DPYD, GET3, CHMP1B, THOC6, UBE2V2, ADO, TRMT10C, NEMP1, RRAS, NIPSNAP2, PHYHD1, MYH10, FCN2, ANXA2, TAGLN, WTAP, ADI1, ITPR3, ST13, PSMD2, GTF3C2, DNAJC9, ARHGAP1, DCPH1, MGST3, LPCAT2, VTI1B, HNRNPA2B1, POTEF, SRSF7, SLTM, SCO2, CFI, EP400, VANGL1, API5, SSC5D, BLVRB, PSMD14, DCAF1, FNBP1, RIMOC1, CNNM3, COPG1, UBA2, TMEM165, COL16A1, RTKN, CD5L, VCAM1, MBOAT7, COQ5, PTBP1, TIGAR, BLOC1S5, BRAT1, LACTB, CFHR2, ATP5PO, PRDX4, RBM8A, MTURN, DNAJA3, CABIN1, MRPL14, LANCL2, CAVIN3, LAMB3, PYCR3, TBPL1, PDXK, KRR1, EMC3, IFT27, CEP170, PLCXD3, PPP2R5A, TSPYL5, DDOST, RPS18, EMC6, RAB6B, CETN2, SAP18, APIP, PLSCR1, TAF15, DYSF, PSMA4, SYNJ2BP, GPX7, JCHAIN, HCFC1, PCMT1, SMPDL3B, JUND, TSLIG3B, SOD1, LAMB1, STAT1, EVPL, CYBC1, F5, ISY1, SON, NLN, NT5DC2, APOE, CLPTM1, APMAP, COL8A1, H3C1, TPBG, SMARCA4, CDKAL1, DNM1L, CCDC47, FIS1, SMARCA2, FCGBP, SLK, PKP2, CTBS, ANXA4, NUDCD1, PALS2, PCGF5, ADAM17, MZB1, BPHL, HAT1, FSTL1, VDAC2, CAPN2, DPP7, SLC27A1, ISCA1, COX7A2, LARP1, NDUFB5, HIBADH, TRIM25, SPINT1, NAPRT, DRG1, ACOT7, EIF4A2, PPIL1, UTP3, JAM3, LGALS3BP, GALNS, GMFB, DGCR8, ESRP1, C2CD5, TBC1D4, FAM3C, MANBA, GLB1, CDR2L, RAP1GDS1, DMTN, MTMR6, VPS39, RP2, CIAO1, TMED5, ZNF787, POLR1C, DIS3, AHSG, CARS2, MACROH2A1, HS1BP3, USP15, ITGA11, CDK4, ATP5PD, PITPNA, NCKAP1, ITPR2, OLA1, LRP1, AHCTF1, ATOX1, ALDH9A1, SERPINB6, DKC1, MAPRE2, CBR3, PARVA, LAMP2, HGH1, PRKD3, HDAC7, CUTA, RPL7, MGST2, SLC75A1, MTPN, ASCC1, TBC1D15, PODN, MAPDA, SH3PXD2B, PGM2L1, CMPK2, ARFIP1, HDGFL2, AIFM1, GAPDH, ITGAL, ZMYND11, CMAS, HAX1, H3-3A, SUMF1, CALN1, GLIPR2, SCAMP3, KDM3B, ACTR2, RPN2, CEP170B, RBBP4, KRT14, SART3, TACSTD2, RBM22, CHLSN, CAPG, SNTB1, CRIP2, TPM4, KGD4, KPNA4, LYPLA1, HNRNPUL1, CLCC1, NCS1, RBM47, OSBP, FKBP4, MRPL37, SEPHS1, ATP1B3, UTP4, ZCCHC3, HDDC3, EMG1, EML2, SF3B6, NRBP1, NFX1, ATM, STON2, DNAJC13, DDX42, ABCE1, FCER1G, STARD3NL, INPPL1, MCCC2, VPS8, SKIC8, MBLAC2, UBE2Z, GGA2, NEDD4, SPAG9, ZNF618, PRKRA, PPCS, EEF1AKMT4, RILPL1, GLRX3, IBA57, ERG28, PYURF, SF3B5, SLC38A10, SMARCA5, MRPL21, COL5A3, IPO8, PRDX5, WDR44, IFIT1, RHOT2, IGSF8, PPM1H, DNAJC5, SARM1, VASN, KRT8, RPL7A, FLNC, IST1, FAM120A, UFC1, PLG, LTBP4, PFN1, PHF10, HAGH, C1orf21, SLC33A1, IPO9, LUC7L, RAD50, RPRD2, TRAPPC3, NME1, TMEM41A, PM20D2, HTATSF1, PPP1R37, RPS27L, NHLRC2, MAGED2, SHFL, PYCARD, ADIRF, CCAR2, LGALSL, ACIN1, FBN1, PAFAH1B1, FKBP10, GON7, ABHD12, COG3, PSMD12, ATP5MK, VDAC3, NT5C, OPTN, PTCD3, IRF2BPL, COX6B1, GLUD1, OR1M1, ACOX3, TRAF6, NIP7, GGA1, MYO1D, MRPS6, ELOB, XRCC5, SCAI, PTX3, F2, NID2, UTRN, NXN, IL18, EXOC6B, CCZ1B, AMPD3, RPL3, NMI, SMUG1, STX6, CPSF1, LETM1, SRSF9, YLPM1, RNF2, APOC1, KDM4B, COXFA4, STRN, PC, SUCLG1, CDC42BPA, BDH1, TNKS2, PRPF39, UBTD2, OAS2, TRIR, TGM2, TIMMDC1, CMBL, SERPIND1, DNAJC17, DSTN, ZNF512B, NME3, OVCA2, LMCD1, FIBP, POFUT1, RBM25, PTGR1, PPP6C, MCAM, PRPF4, HSD17B11, SEC61B, SLIT2, EEF1A2, PGP, MAPK3, CWF19L1, UPK3BL2, DNAJA1, SURF4, FCSK, FNTB, TTC17, MEPCE, CPXM1, NUDT19, SNX18, XPO1, KLK6, HOPX, CRTAC1, TRIM47, RNASEL, ALDH3A2, AEBP1, TSPAN1, UBE2E2, HTRA1, U2AF1, NFATC4, SELENOM, RAMACL, PRKD2, FHIP2A, SHC1, NHSL3, ANXA3, FLAD1, CETN3, TUBB6, CASP8, GM2A, DPYSL2, KLKB1, ATP1B1, PHF5A, SGF29, PTPN12, EIF3L, FN1, IARS2, ABI2, YWHAQ, SVEP1, MAL2, DYNC1LI1, ARAP1, QTRT2, SERINC1, RAB32, KLC4, RCN1, SEC24A, ARMC10, ARHGEF17, CCT4, LRRC59, FERMT3, CASP4, LGI4, ZNF146, CDC50A, CLEC11A, NCBP2AS2, UBE2O, ENY2, TGFBR3, PEA15, FHL3, NLGN2, PLEKHF2, MMP24OS, PLEKHF1, REPS1, CCN5, COA3, PIP4K2B, COPG2, FAHD2A, HSPA2, AGPAT3, FGA, LSM3, NUFIP2, ANXA11, GNAI1, CKMT1A, TUBB3, GMPS, PLLP, ENO1, THBS1, AAAS, ARF4, EHD3, NUMA1, OCIAD2, METRNL, THTPA, ZYX, PDE4DIP, SEPTIN10, TBCK, C17orf75, CARHSP1, HMGB3, MRPS24, AKR1C1, ERP29, SLC2A3, TBL1XR1, CUL5, UPF2, VTCN1, KRT17, GMFG, PTPRF, PLEK, UTP15, SS18L2, APOA1, TSFM, TCEAL4, SNX3, LIMS1, ARL2BP, TES, SOS1, RPS20, PPP1R8, NCBP3, AK3, COX7C, LAMTOR2, RFC1, EPN1, NPC1, H2AZ2, SIN3A, CDC23, CYB5A, CARM1, LRP4, SSU72, PTK7, ALG1, OSTF1, ZC3HAV1L, COL10A1, PLP2, SUCLG2, LPCAT3, PSMB10, GGH, PLCB3, RNF114, SBF1, PLXDC2, LDHAL6A, VMA21, MAP1LC3A, PBXIP1, NT5DC4, CSGALNACT1, BAG4, ACOT13, STX4, MRPS15, OXR1, UQCRFS1, BLOC1S4, LSR, UBE2M, SWAP70, HIP1R, OXSR1, MARS1, MAZ, DCAF7, GZMK, MYG1, DNAJC3, S100A16, CBR1, RAB11B, MFAP2, DBNL, MAVS, METAP1, DDX19B, LDB1, MIMS2, ANAPC1, OLFML1, RALB, NCK2, SERPINB9, MAN1A1, VWA8, HTRA2, GRWD1, ERLIN1, PPP1CA, NDUFAF4, FLNB, ERAP1, FLNA, PKP4, TUBB2B, SMN1, VCP, SLAIN2, GMDS, BNIP1, TLN1, SUPT16H, PSIP1, CTSB, SFXN1, SAMHD1, SLC27A4, SNRPD3, BICD1, MECR, PHPT1, PWP2, MRPL48, CAMK2D, CUL3, POGLUT3, TSSC4, VAMP5, UAP1, EPHX4, ZNF648, COPS3, BCL7C, PGRMC2, BROX, PPP4R1, PDGFRL, LSAMP, C6, LACTB2, NUDT10, UBE2K, FDX2, NAPG, RCOR1, ACOX1, C19orf33, STAT3, SEC22B, RTCB, FKBP9, GNPDA2, EXOSC4, FAF1, CDK2, KIF5B, MARCKSL1, PARS2, PDCD6, PRPF6, BAIAP2L1, GTF2E2, RNPEP, PPP6R2, DDX52, NCKIPSD, STXBP1, NAB2, DUT, CYTH2, NFYA, PTPN6, RAB27B, GNPTAB, SLC30A7, RCOR3, TRADD, MRPL57, MAGT1, TMOD2, PLGRKT, TCP11L1, ARMC1, GIMAP7, ABHD11, HSBP1, CAPN1, TATDN3, BPI, H3C13, EIF2B1, RHPN2, PABIR1, SNAP29, AKT2, RPL10A, RBP1, USO1, ZNF362, PGGT1B, UFM1, TTC4, RABL3, PYCR1, CNBP, RBM19, UBE2L6, BLOC1S1, ATL3, THRAP3, ABI3BP, XTBD1, EMILIN2, USP47, MOCS3, ISG20, HNRNPH2, ANKFY1, ZDHHC13, CALD1, COPE, PRKCQ, SAFB2, PRKAR1A, DDRGK1, WDR3, APOA5, CILP, NOS1AP, EIF3M, HSPA4, LTBP2, RSL24D1, FGB, UBR1, EPB41L5, INHBE, PRKDC, GTPBP4, COX17, COMMD8, PAXX, PFKL, XRCC6, MIEN1, RPL12, SNX27, WDR18, F11, PSMD11, MOSPD2, C6orf132, TOP2A, UBA7, NUDT4, AHCYL2, TMED10, SLC39A10, CAND1, PMF1, SRPRA, CDV3, H2AC21, NCBP2, ARF3, TAF5, MTOR, PPP4R3B, CNTN1, CES1, SMCHD1, GORAB, AP2A2, ITPKC, KPNA6, PDLIM7, ARHGEF6, CPM, SPTB, RBKS, ERLIN2, NBAS, ARPC2, KRT18, NFASC, RASSF2, DOCK6, EIF2D, LPCAT1, UHRF1, MRPL39, GNAI2, TMEM120A, COL3A1, TARS2, TXK, SCAF1, SCAMP4, NCF4, ATAD3A, KANK2, GASK1B, H3-7, EPS15, GSTM2, RAI14, ABCB6, LAGE3, CADM4, PGLYRP2, RPS3, AOX1, UTP14A, CPNE3, SLFN5, BST1, TACO1, CPOX, HMCN1, POTEI, MYO1C, PALM2AKAP2, FAAH, KRT15, AKR7A2, THSD4, EEFSEC, HECTD3, HNRNPF, TUBA4A, SERPINC1, KRT2, MBD1, ADAMTS5, VPS51, H2BC18, SLC25A5, TSR1, TRPC1, PTGFRN, USP24, KCMF1, STXBP3, MED1, RPS6KB2, FDPS, BACC1, VAMP8, NADK2, ECSIT, SRPRB, GATAD2B, HBQ1, VAC14, UCHL5, CHMP7, PPIF, RPL9, LUM, SCYL1, MXRA5, FADD, CWC15, RAB6A, MED23, FAHD1, HSPA13, EDC4, BOLA2, MPO, TMEM201, RBM12B, RNF20, ATXN10, LRG1, TBC1D10B, PBDC1, RIPK1, SPCS1, RPP40, USP7, CDK1, CYP2S1, YWHAG, PLEC, RPP25L, NARS1, SBSN, GRB7, L3HYPDH, LXN, C5, PSMB5, MRPS9, ITIH3, RPS11, CALU, CLPB, SUPT6H, ISOC1, ANO10, PHLDB1, ERGIC1, ATP5ME, SDHAF2, ASAP1, STRAP, CDK5, NUP133, FSCN1, SEL1L, C4A, SIPA1L3, GBF1, FIBIN, USF1, STK38L, RTF1, WASL, DDI2, SRP14, TPD52L2, BLMH, NSUN2, RAB3IP, COPS7A, ACTBL2, PKP3, NKX2-1, ALCAM, CPSF4, PDLIM5, SRXN1, EIF2B3, NFKB2, SSH3, TRAPPC5, CHMP3, SAMM50, UGT2B17, DHRS2, PCBD1, TIMM50, SCRN1, THOC1, POGLUT1, SRPX, MYBBP1A, SMYD3, UGP2, ANK3, HIP1, RAB18, C18orf63, MOV10, MIER1, TIMP3, COG7, EARS2, MRPS25, NIBAN1, PRPS2, NAPA, PPWD1, INTS4, TRIP6, HMOX1, MASP2, INHBC, ITGAX, FCGR2C, SF3B2, LAMA5, ZNF512, CCNK, RAB8A, DNAAF5, LAMA1, EIF4A3, DHX38, HBG1, CD47, BUB3, GDF15, DPY30, MACROD1, C1QBP, CPSF7, SFN, DIAPH1, CDK5RAP3, MGAT1, CAD, CMPK1, INPP4A, HNMT, NMRK1, ANXA1, KIF13B, DEFA1, PFDN6, ADAM10, FMOD, ITGA2, RNF214, RCN3, RPS19, CAPZA1, FBN2, MTPAP, NOTCH3, ASCC2, LCN2, NDUFB8, MACC1, IFI16, WIPI2, UAP1L1, S100A4, HNRNPM, DARS1, ABI1, PLBD2, SEC23B, ATP9A, VTI1A, GPC6, ALKBH5, TOMM40, CD109, SRI, TBC1D2, F10, COLEC12, CDC16, RPL13, AGRN, CTBP2, NFKB1, TNPO1, NDUFS8, ATP6V1A, MFGE8, C9orf40, NCCRP1, KHDRBS1, SLC25A11, WASF2, LAP3, RBM33, TMX3, FMNL3, FOXK1, PPFIBP1, MSN, LZTS2, RAN, NDUFS3, CPVL, SLPI, SNX24, ACTR1B, TRIOBP, TAF9B, CSPG4, CASK, CDH13, NCF2, OPA1, APOC2, ZBTB7A, H1-10, QNG1, SRP68, DNAJB12, DUSP23, ARPC3, DUSP11, MARCHF5, H1-1, TMLHE, ABHD10, PSMD4, PDGFRB, PFDN2, CCDC12, PFKP, NPLOC4, KIAA1217, POP7, AFAP1, FBXO2, SNAPIN, NECAP2, RBM42, SPRYD4, WFDC2, RFX1, UBR2, SELL, PRPF40A, ACOT9, RFC4, ZNF638, MKI67, H1-0, PITPNB, TNS2, NIFK, PAK1IP1, NDUFA8, KPNA3, LPIN2, SERPINF2, C7, UQCRQ, FUNDC2, LIMA1, COL14A1, MAPKAPK2, PBRM1, SIAE, WDR37, CFHR3, PACSIN2, S100P, PPP1R9B, PF4, PLCG2, THOC7, GPD1L, KRT16, KHDRBS3, TRMT6, MDH1, TAB1, HSPB6, SGPL1, PPFIA1, RPS12, EXOSC3, PCF11, SUPT5H, GLG1, PURA, LMO7, CROCC, POLR2C, EIF2B5, MAU2, PNPT1, JAGN1, INTS15, TUBB8, LHPP, SMS, APRT, EDF1, EEA1, ERO1A, TXN2, AMBP, HMGCL, DNAJA2, TMX4, MICU2, MAP4, TKFC, GOLGA3, AKR1B1, IGF2BP2, RUFY1, VCPIP1, NECTIN4, HBZ, ADISSP, CDC42EP4, SFSWAP, COLGALT1, FARSB, MAD2L1, CRYZL1, ATAD1, PLEKHA5, ARL6IP6, STAM, TINAGL1, MPP1, AHNAK2, DHRS7, MRPL44, GP9, CDK11A, MRAS, CTPS2, ECHDC1, EXOSC6, ARPC5, ENPP1, LUZP1, ASPH, SF3B1, ABR, UGGT2, TPP2, RPL37A, TMEM263, TNS3, UBQLN1, LAMTOR3, HADHB, ETFB, GBE1, DNAJC8, UBE2D2, MPI, EPS8, VWA5A, KMT2A, SERPINF1, SELENOP, GPX1, XRN1, ARSB, PDHA1, PTER, RSL1D1, RRP12, PON1, TMED4, ABRACL, CRYAB, C4BPA, PPOX, CAV2, DHTKD1, MTREX, ARMC8, TMEM97, S100A12, DOCK5, SF3B4, GPS1, PARP14, RALGAPA2, ATRX, HECTD1, CAPZA2, DAB2, GALM, NUB1, SMAD2, DCAKD, COPB1, ECH1, GID8, SSR4, TUBAL3, HACD4, RIOX1, DNAJC2, SNRPD1, RIC8A, PFKM, PGAM2, COL1A1, RAB3GAP2, SMNDC1, OXCT1, JCAD, CAMLG, AGA, RETN, TMED1, SBDS, FN3K, SERPINH1, CHST14, HNRNPLL, PDIA5, SFRP4, CENPV, MRPL22, FREM2, COPS2, EML4, SLC15A3, THOC3, ATP5PB, SPARCL1, EIF2S3, PDHX, PARK7, ZBTB18, NIT2, FYCO1, GNL3, TUBB4A, CRABP2, S100A14, ZZEF1, CLASP1, TAMM41, MAPKAPK5, NCALD, SMPD4, SLC30A1, HNRNPR, STX12, ATP5F1D, PRELP, AP1B1, DLST, RSU1, PI4KA, PIP4K2C, TBCC, NPR1, TAGLN2, LMOD1, PDE3A, STAG1, RPLP2, PKN1, CLIP2, SP100, HNRNPA3, CTSC, ZMYM3, ENPP6, GCC2, LLGL1, USP39, DIDO1, PDIA6, ADNP, MED10, LYZ, SLC44A1, PSMA2, PTBP3, CD2AP, IGFBP5, TPD52, TRA2A, EMD, KLHL14, PAICS, SNRNP200, TCEAL3, NUCB2, MTARC2, CNRIP1, DDX21, UNC119B, DUSP3, ITGAM, SLC66A3, GPATCH8, TMEM245, CPXM2, RBM26, CTTN, HOOK3, AFG2B, ARGLU1, UQCRB, GAK, HPF1, WDR83, HPX, SORT1, MAN1A2, RRAS2, GET4, EEF1G, S100A6, JTB, AFM, CHMP4B, NAGA, DHODH, TKT, TUBG1, TAGLN3, FARP2, MMP9, EHD2, AIMP1, C11orf68, C4BPB, RNASE2, CLIC2, TMA7, CPZ, GALNT2, PRKAA1, TGOLN2, LYN, COL12A1, TOM1, DNAJB11, VAMP3, PLPP3, BTD, PEX14, CNTNAP4, POLR2L, POLDIP3, DDX27, ASPSCR1, SNX2, ANXA9, VPS13C, CRIPT, LSM7, INTS3, FAF2, PLAA, SFRP2, CASP6, UBE3C, DNPH1, CDO1, CELSR2, ALKBH4, SPR, PCIF1, PHAX, MMS19, NDUFB3, CSNK2A2, RRM2B, BTN3A1, CBR4, HSDL1, PRDX3, CMTR1, SNRPE, PKN2, SH3BGRL2, AIMP2, AFG3L2, SYNE2, FBLN1, MX2, CDC42, TUBGCP2, LPP, CSTF2, COX4I1, DCP1B, CNN1, SCCPDH, KPNB1, TMUB1, KRT5, BRK1, DHX36, SYNE1, UBE2B, NAT10, MED30, ZMYM2, H1-5, MED12, ACAD9, MBD2, POLR2I, PPP1CB, HARS1, SRM, LSM8, TMX1, IPO7, PDGFRA, UBL4A, PPP6R1, IFI35, EDIL3, PUDP, BAX, ATL2, SMARCD3, PHLDB2, CLMN, FAU, RBSN, ITIH2, TRIM21, SCAF11, NUP35, FASN, RAB20, GNG2, PLBD1, PHGDH, NPEPL1, S100A9, STX5, PIGO, ANXA5, DIP2B, IRGQ, CAMK1D, CTSG, SGCD, PLXNB1, GLCE, TLN2, LZTFL1, IDE, TOMM20, HAAO, RSF1, KCTD1, MYL12B, TOMM34, PTPA, FRAS1, RAB25, EIF5A, S100A8, CHL1, PRPF38B, ADGRE5, NUBP2, CEBPZ, PGM1, DHRS1, PMPCA, DSP, ZNF579, INTS7, MBL2, WAS, GLT8D1, COMMD1, HABP2, NSMCE3, ARFGAP1, CAT, MEAF6, FKBP15, FAM114A1, CRLF1, NDUFA13, DYNLT1, CNOT1, EXOC8, DENND4C, NUP88, HTATIP2, PSMB2, EPRS1, CC2D1A, COIL, SPP2, SFT2D1, ZW10, DCTN6, TIMM29, KHSRP, PCOLCE, P3H3, C3, ENDOD1, GDE1, SETD7, RAD23A, PARP4, NMD3, NUDCD2, SH3GL1, GNB2, DAB2IP, IMMT, LBP, ARPC4, CEP85L, H2AC20, RC3H1, CPB2, HPR, F11R, AASDHPPT, STT3A, GOLM1, VAV2, TIMM44, KIN, SNED1, AP2M1, RPS21, SERPINA7, GPD2, RPL23, DENR, DDT, RABEP2, MRPS31, PLS3, CKAP5, UBR5, TFRC, TIPRL, RCN2, MYLK, MUC16, RPAP3, RFC2, RPA1, NUCKS1, COMMD4, TMOD1, VPS72, LARP7, DYNC1H1, PPP2CA, ZMPSTE24, PROS1, RMDN1, DCN, DDX39A, B3GLCT, PRRC1, TUBB1, DHX15, PML, SNX33, CDC37, LTBP1, RBM12, TRNT1, ZNF503, SLC39A11, NCKAP1L, NARS2, RANBP9, RNF25, XPO4, SNTB2, TMEM43, SOD3, CD74, EIF4G3, ECE1, PIP4K2A, MSLN, RBM15B, VWA2, USP14, RRS1, RACK1, ACAT2, EMILIN1, NHEJ1, CAP2, TSN, CTSH, NUP160, PPP1R12A, RFESD, DTD1, ACTG2, THOC2, EMC1, UQCRC1, RPS25, MCU, RETREG2, CLPP, EEF2, WDR45B, COG5, WRAP53, TRAM2, COPA, CCDC86, FMNL1, SORBS2, DDAH1, ATP1A1, GCHFR, PDXDC1, PLCG1, FMNL2, SH2D4A, DSG2, COX15, TMEM126A, NOTCH2, POGZ, PTRHD1, OS9, ELAVL1, SELENBP1, SERPINB1, GXYLT1, APEH, SNX29, MAP2K1, GBP2, RAB43, CYRIA, ORM2, PALD1, CMA1, DYNLL2, LAMTOR5, A1BG, NNT, ZNF185, NRAS, LCP1, SEC24B, MRPL41, PSMD6, GATAD1, MANF, EPM2AIP1, NEXN, TRMT5, GOLIM4, AKAP12, TP53RK, EPB41L2, ASH2L, PSMD8, STAM2, GMPPA, UPF3B, SMG8, BTF3L4, LSM2, ME1, SAR1A, UFL1, DCK, PGM5, AVEN, MTX3, NCSTN, POLR2J, PPP1R21, LAMB2, LPCAT4, RPS15A, DOCK7, NDUFB4, RPL8, DDAH2, EPCAM, GALE, COBLL1, EPPK1, AHNAK, ASAP2, BMPR1A, CACYBP, GNAI3, NLRP2, NHERF2, BASP1, ZGPAT, SNRPD2, SEH1L, PAWR, SPTA1, WDR81, LSM14B, RABEP1, CKMT2, ALDH1A3, MYL6, GNPDA1, OAF, OGT, SLC1A5, UBXN6, COMMD10, SKIC3, HOOK1, YWHAB, NDUFB7, STX8, UBXN1, UBA3, TIMM8A, RRAGA, CCDC50, CNOT12, LRRFIP1, RPL34, VIRMA, CDK6, LARP4B, THNSL1, PSMA1, YARS2, ZNF622, MARCKS, HSPB1, PTPRA, PRRC2C, PGAM5, RBBP9, SRPX2, NME7, ATP23, DBR1, PDS5B, GMPR, COX20, RPL36, NOL9, PSMD1, ANP32E, TIAL1, PRPF8, NOX3, STING1, KRT7, CLIC5, RALGAPB, ILKAP, ALDH16A1, NCOA5, CBX5, SEPTIN2, GNL2, SUMO2, RNGTT, CAPNS1, CGGBP1, PYM1, C1orf50, LRRC25, ENG, NSUN5, HDHD5, UBE4B, LAD1, IFI44L, WDR82, GABARAPL2, RALYL, APBB1IP, TXN, DOCK10, DOCK2, ERMP1, PMM2, COL5A2, THEMIS2, ITGB8, DEPTOR, DPCD, SH3KBP1, ASCC3, BORCS6, OGA, GNB4, RPL10, CHAMP1, NANS, HCCS, EGFL7, CDKN2C, EPS8L2, SNRPG, MYH14, ITGA1, MAGEB18, AP2A1, NUP155, TNPO3, PDAP1, CHPF2, DHX9, SFXN4, RAB10, ANAPC7, BAG2, FNDC3B, PCNT, EIF3D, APCS, TNFAIP8, C1RL, RAB7A, HP, DDX54, CCDC43, LDHA, CLYBL, ITGB3, TPR, SNRPB2, PFDN4, ERH, CSE1L, PLXNB2, MMRN1, AGO2, NUP188, DTX3L, PSMG3, METTL14, LYAR, DLGAP4, PLPBP, CHKB, CTHRC1, CCAR1, EIF1AX, TOP2B, C2CD2, SURF6, HTRA3, GPLD1, MMP11, CXADR, OSGEP, SMAD5, NUSAP1, SET, NUDT2, TSPAN9, CMC2, EIF2A, GGACT, GPN3, DNM1, CCNY, AOC3, OTUD7B, NDUFA2, OPLAH, ZHX2, ALDH6A1, MRI1, KARS1, SEMA3D, GGT5, SHARPIN, MORC2, MAT2A, PIGK, MCFD2, SNTA1, CHMP5, NUP37, EIF5B, FKBP5, ATP2B1, SUDS3, MPST, RAP1A, TXNDC12, TDP2, AP3D1, MLEC, SCD5, SUPT4H1, H2BC1, YIPF4, L1CAM, NDUFAB1, CHCHD2, TAPBPL, KIRREL1, SEC62, PHB1, RASAL1, MAP2K2, SUGT1, PDCD11, HACD3, PHB2, APTX, SCEL, IGF2R, TSTD1, CSTF3, THUMPD1, CNIH4, F13B, SDHA, CNST, GAR1, SNX6, CPNE8, STK10, MRPS22, RUVBL2, MKRN2, NXT1, ACSL5, CHERP, FUNDC1, IDH3B, WDR13, PSMC3, SNX4, PREP, CZIB, COASY, RGS10, CDC42EP1, CXCL12, CPT2, CCT7, ASMTL, VPS35, ATP6V1C1, CAPS
